Paper: PMC7156481 (part 3 of 7)
Gene lists read by software from the paper's tables and supplementary files (Rummagene). Names were converted to human gene symbols, whatever the organism studied; row order is not kept.

Column: 41467_2020_15543_MOESM6_ESM.xlsx-Data_S2_TN_Th2_5d-Supplementary_Data_2_Differential_RNA_expression
Caption: To understand TN and TM responses to T cell activation (TCR/CD**2**)  Supplementary Data 2
Genes (1899): USP43 TSHZ2 CLEC12B SLC30A3 KAT2B OR52N4 GRAP CASKIN2 RCAN2 SRRM3 TIAM2 USP13 TYRO3 CYTH1 PNMA8A TMIGD2 ADCY4 RASAL1 PHOSPHO1 SLC28A3 VSIG10L C3orf52 WNT11 RNF19B RCOR2 SLC41A2 HSP90AB1 IRF6 GTF2IRD1 EPHB6 GPR3 HAS3 FSTL4 GALNT6 CDK18 HSPA4L DSP FTH1 CYP2S1 TRIM5 TLR6 TMEM51 TYMP EPS8 DDX60L LIFR LDHD BCAR3 MYH11 MYD88 MAPK12 GCH1 CCR3 KSR2 EPAS1 HLF SBNO2 ZBTB18 HPDL OPTN SECTM1 SH3YL1 DTX3L CMPK2 SUSD4 TRIM21 PTPRA GARNL3 DBNDD1 TNFSF11 CREB3L3 MMP25 DPH5 ZBTB47 SLC17A3 SIGLEC12 CSF3R LGALS3BP LUZP1 CALD1 C20orf204 ERICH2 MDH1B STX3 C10orf143 RIPOR1 MOB3B SELL PPP1R3F DISC1 CRYM ATP1A3 CIMAP1B EGR2 NDRG2 CTNNBIP1 SLC35F3 TAFA2 AKAP12 GIMAP2 MACROD1 RSAD2 MAOB IFI16 LGMN TIFA GRM2 TRIO NAPA ITGA6 ZC3H4 MOV10 CHRM4 STRIP2 FNBP1L CAMK2B TSHZ3 CR2 GPLD1 STIMATE-MUSTN1 PLCH2 AMOT CHI3L2 CLDN12 RGS2 CALCB PHGDH KCNA2 PCYT1B ZBTB38 LRPPRC C3AR1 PARP10 MTSS1 SHISA5 PHKA1 CAPSL CCND3 PAXBP1 CCNA1 TGIF1 CD7 PSAT1 ST6GALNAC3 GSTK1 ORAI2 RND1 GALNT10 CCL25 TNIP2 PIM1 TNFRSF9 PDCD2L SH3TC1 SPTLC2 SLC18B1 GBP1 C2CD4A CYTIP ASNS TRIM6 CCDC30 MRM1 PIPOX PABIR3 TREM1 SIMC1 SPATA3 C4orf50 CHST12 USP6NL NDFIP2 NOL3 TTC39B PLSCR1 SEMA4A LAT2 IFNL3 KHDC1 NFASC SMAD3 IFITM5 IL15RA CFLAR OTUD1 IFI27 ALKAL2 KLF5 SLC7A8 HELB HERC6 TNIP3 LGALS3 PDLIM1 FNIP2 ANKRD29 PPFIBP1 TBL1X FLT3LG FCER1A SYCP2 ATP6V1E2 UBE2W SLC25A53 CLIC6 DGKI ABCA1 ZNF629 PDE1B ASPHD2 INSM1 RELL1 ICAM5 POGLUT2 MNX1 THY1 RASGRP1 ERMN FN1 SAMD9L CAMK2N1 CRYGN RMDN2 SLC35G2 KBTBD11 ACVR2A RNF43 LY96 C11orf96 MYO3B AQP3 SLC8B1 GPR161 IMPDH2 CDON LAMC2 CHMP5 IFITM3 SPTBN2 GRAMD1B PITPNC1 FAM13A IL13RA1 FUOM ABCC4 CLDN5 PLPPR5 CAST P2RX1 TBC1D4 FKBP10 CDO1 ARAP3 MRC2 FOXP4 RESF1 ZIC2 KRT1 CMSS1 CD8B CLCN1 PARD6B NEXN SGMS1 TMCC2 PM20D1 RUFY4 CASP10 FMN1 CLDN23 LRP10 ZCCHC2 SMIM24 BTG3 PROCR ARID5B ZP3 CD40 MDK GBP3 KLHL42 DDX60 HELLS RASGRP2 SGCE UPRT CDC42BPA DIMT1 RIPOR2 RAB26 MAMLD1 SLC29A1 KIFAP3 PELI1 HIVEP2 PTPN20 CAMKMT ADA HSF2BP GIMAP7 CRLF2 NCF2 AMPH ANKRD65 NME9 OSM GNG8 NFIL3 DAPP1 CACNA1G PGAP1 COL27A1 NRP1 RRS1 INPP5F MCTP1 SMIM35 MSI1 DMD NUDT8 CEACAM1 VPS37B PLK2 SGPP2 SLC14A1 CLCN5 CDYL2 CEBPD CCDC3 CD84 GPR157 GRB10 ZNF652 ATP6V0A4 RNF138 ESR1 MYORG RHBDD2 ATF5 ILDR2 SLC26A6 LRRC32 WNT8B ITGA11 SPAG1 ALDH2 TIPARP RHOF MX1 CCR4 ABCA2 DNAI2 XKR9 RGS6 RUBCNL HOMER2 ADCY3 EVI5L CYP3A5 PTPRN2 ENC1 SCGB3A1 ETV7 CCL3 DYRK3 HS3ST3B1 ITGA1 FEZ1 MRGPRX2 TRIB1 ETNK1 FADS1 MYCBP SAXO6 HECW2 SPDYE2 SGPL1 LPO ZNF101 NME4 FCER2 SNX18 GPR55 CD160 RAPGEF2 GCA CFAP95 PFN2 BSPRY PCED1B SCAPER PYHIN1 CXCR5 NUAK1 WNT1 NINJ2 APBB1 FURIN BLTP3B TRARG1 DHX35 PFKFB2 LRRN2 SHROOM1 HES4 CLEC11A MTCL3 SHB STAT2 CPQ LAMB3 C3 RANBP3L LYNX1 RBMS3 PALLD PLEKHH2 CDH3 ATP6V0A2 APOL1 CCR5 ILDR1 TNFSF15 MAFF ZNF697 MYH7 CD80 BEND4 CASK SPTBN5 LACC1 L1CAM HERC5 ENPP6 SERPING1 PCTP CAVIN3 CAV1 GDAP1L1 PML LONRF1 UNC93B1 RTN4RL1 NCS1 PTPN14 ANXA3 PARP9 LRRC20 COX6B2 KDF1 TNC C12orf76 SAMD14 SIRT1 KLHL11 MPZL2 S1PR3 TTC16 NEIL1 PANK1 PLEKHO1 TMEM71 CLDND2 C5 ADGRE1 SLC9A7 SIGLEC10 ZFHX2 GNAI1 STAT4 PRRX2 GPR176 RORA IFITM2 SLC2A6 ISM2 LMCD1 HEATR5A ZNF488 ZC3H12B MRAS RAB19 TG C16orf96 COL5A2 NFE2L3 ASB9 HES2 WNT10B REG4 ERCC2 INHBA DRC4 HPSE PRKAR2B LPAR3 ZBTB24 RBM11 RIMS3 TDRD7 ELAC1 CYP19A1 PLAC8 SPINT2 TULP3 DRD2 FAM171B RNASE1 OPHN1 CSRNP2 GLUD2 KLHL22 CERCAM SHC2 CXCL11 PTPRM CASP7 REEP2 KLF7 PHLDA2 GRID2IP GATM RPL3L FERMT2 MAP2 TMEM97 IFITM1 TGFBR3 HAVCR2 OSBP2 FAM124A STAT1 UBA7 PLAAT5 SMAD1 RPL17-C18orf32 POU2AF1 RYR2 TAB2 GPR84 PAQR3 PLOD2 DYSF MAN2A1 KLF2 F2R PLEKHG3 RIGI NUAK2 GIMAP1 NOD2 CD40LG RTN4IP1 NMI MLXIP NTRK2 DHRS9 TMEM200B DPP4 SLC25A5 CA6 RHOB ABCA9 CD24 PARP8 P3H4 ETV5 TJP2 SSBP3 GPT2 TMPRSS13 ACSL6 TLDC2 SYNE1 NR4A3 BCL2A1 CNR2 IL3 PARD3 SORCS3 DECR2 PTAFR GCSAM UNC119 DHRS2 MAP3K8 MYLK4 SIK3 CDKN2B RASL11A VAV2 TTC7B BAHCC1 FAM110A UNC13A CYB561 TCEA3 ZG16B MAP3K5 MARVELD1 IGFBP3 CDC50B PHLDA1 CSPG5 MLLT3 IVD PRR18 TMEM161B TP53INP1 RASA3 NCOA2 PTGIS SLC5A10 ARHGAP39 RGL1 CASP4 CBARP ULK2 PROC DEPP1 DYNC2H1 GBP5 GPR18 APOL2 NEK11 SMPD1 ALPK1 THTPA FBXO36 ZC3H12D PDE8B ST8SIA4 CDC7 GNRH2 MAP4K3 INA ADAMTS4 CDKN2D SLAMF1 SVIL CXCL13 TLR2 PASK MX2 MAP1A PTGR1 FKBP5 TASL CCR1 ADGRA3 PNMA2 TRPC3 CITED4 SLC25A15 APOBEC3G CA2 LYN CD8A JCAD SIM2 IL1RN SYTL2 ALDH8A1 FAM3C SYNJ2BP RPP25 TLR1 POGLUT3 CASR ANXA1 TM4SF1 SLC37A1 B3GNT5 TXK HTR2B PPFIBP2 DMRT2 RAI14 RBPJL IFIT5 RHOU HSD11B1 BMP4 INHBE RTKN2 HES6 SLC4A7 HFE PLAU VOPP1 MAJIN IL17A IL15 HOXA1 PTGS2 TLR5 MYO1D TRPS1 G0S2 RIMKLB EPHA4 TRAM2 CSRP2 SLC9A3 PNPT1 OXT DGKG SSH1 FCRLA CNNM2 PRRT2 ZFHX3 PARP14 EBI3 SLC7A5 CEACAM19 OTOA IL10 ADAP1 PIK3C2B CD36 ADAM19 SLC9A9 PHLDB2 EFCAB8 SHISA4 FBXO6 PTDSS1 PEPD CASZ1 INSIG1 PPP1R14A HACD1 ISG20 CREB5 SCN3B ATP2B2 DNAJC5B DLG4 XPNPEP2 IFNGR2 DNAJC12 LRRC43 IFIT3 EDA TRIM22 RIPOR3 ADAM22 GIMAP4 BAZ2B CD180 CPEB2 TTC39C HBEGF GPRC5A IFI44 IFI30 DACT1 RPS6KL1 IPCEF1 NCR3LG1 CERKL IFFO2 ABCA4 PACSIN1 ANXA8 TRPM6 FAP PTHLH BICD1 ABCA10 CCR2 PAX5 HELZ2 METRN DOCK10 DOK5 HAAO FBXO15 HMBS BCL6B MEX3A GTPBP1 DUOX2 CACNA1D ZNF572 PKD1L1 SLC47A1 RHOBTB2 VWCE HSH2D NSMCE1 GLCCI1 RXRA EEF2KMT IGSF3 TMEM154 CCL17 UBASH3B PRKG2 SLCO3A1 PMFBP1 AUH HHLA2 ADHFE1 FAM234A RAB29 IL31 RNF32 ZNF80 LRRC75B PREX1 TNNT3 ODF2L PIGM IFNL2 CYTH3 ABHD5 SIDT1 ALDH7A1 GCNT2 BST2 SNURF CRACR2B TNFRSF1B CTNNAL1 RARA THBS1 TNS1 PLA2G2C OXNAD1 NELL2 NRARP PEX2 KLF6 IL7R ARHGEF26 LACTB TMPRSS3 CABLES1 TGFBR1 GPR183 SAMHD1 CDK14 TLR7 MANSC4 IL9R WWOX NPTX1 LGALS9 DNM3 SLC2A12 TFEB FAM186A CNKSR2 PRSS21 FYB1 PLXNA4 GJB6 JPH3 FSD1L ENOPH1 IRAK3 ACOXL NUDT7 MATN4 NECTIN3 SCN3A ADCY1 FRG2 CBLN3 CTDSPL GJA10 KCNG3 CNKSR3 FCHSD2 MYL9 SRD5A3 RALGPS2 ID3 KAZN SULF2 RGS9 LMO4 FBN3 IL17F TPRG1 PBX4 POU3F1 USP2 EFHD1 IQGAP2 DZIP1L CALHM2 ZBTB8A SESN3 MYO1F ENOX1 RUNX1 ALOX5 NPW LONRF3 PPARG GNLY IL2 IRF8 CDHR1 ICOS MPZ SLC33A2 PTPN3 ZCCHC18 EIF2AK2 PLXDC1 GPR87 IMPG2 GREB1 GBP2 SULT1B1 ACSS2 METAP1D ABI3 TANK PALD1 QPRT TTC21A PTPDC1 SCPEP1 VSTM4 TMEM52 PLB1 ST8SIA1 BLZF1 UBASH3A HS6ST2 SLC45A1 CTH CHST11 GPC1 FAM153A SLC4A10 HOXB9 IL1A TAC1 SMAD2 BMP1 ADGRD1 SIPA1L2 ASS1 CD79A CRACDL EML1 RAPGEF6 TEX15 TGFA ETV6 MBOAT1 GAB1 F2RL1 AOX1 HOXB4 STAP2 OR1F1 XKR5 AHCY DCHS1 EMILIN2 PTPRK GIMAP8 ETV4 ODF1 MUC1 RPL5 CLIC5 IFNB1 APOD JAML GMPR TIMP2 DPF1 ECE1 MAGI1 ANK3 ARHGEF11 PRKCH GRK6 ZBP1 CLEC16A CCR8 ST3GAL1 CHGB C19orf38 CUX2 LYPD5 SAT1 AGAP9 PLCXD2 NEBL GZMB FAS HIBADH GARIN3 ME3 POLN NPBWR1 BCAT1 CACNA1I FCER1G SOCS1 AHCYL2 SYT17 NINJ1 GJA3 IRF2BPL TKTL1 RET GSDME ADAM28 SP100 FZD3 MBOAT7 SMAD9 SOX4 UNC5C PPCDC BACE2 KNDC1 AFG2A SEMA3C CDKN1B IL10RA CES4A SP5 TMTC2 INHBC CXCL10 TLE6 SGK1 MYZAP ITGA3 WDR17 TMC4 TMEM119 NFKBIZ TMEM278 CXCR6 KCNA3 DLL3 FKBP7 NEURL3 JAZF1 PHF11 SLC67A1 CDC45 GAD1 OSR2 ACOT9 IRF1 SRC SRGAP2 GPRIN3 MAP6 LY86 RCN2 AQP1 PACSIN3 DOK6 TFPI CRISPLD2 MAPK8 HACD4 MYLIP PTPN13 DSG2 ULBP2 TCP11L1 CEP112 TGFBR2 LINGO3 ACE BIK TRIM25 TANC2 EXPH5 CFI DUSP6 VIPR2 CELSR3 NEXMIF PEAR1 ACTN1 CYRIA SLA2 HOMER3 PAG1 ADGRE5 CALHM6 CARD6 CCNI2 SHH ECI1 PDE7B DHX58 SH2B2 SNAP25 EPOP TRPV2 EHD4 VWA8 CNTN4 STAP1 CCL20 SAMD3 GZMH HIP1 ID2 WIPF1 TNFSF10 B3GALNT1 PABPC4 HMSD JAKMIP1 SFN ARK2C H2AC25 SOX8 CNGA1 CD9 SLIT3 CC2D2B IL19 NRCAM APOBEC3H IL23R ABTB3 CD2 ZNF783 CD96 KIF2A PPP4R4 SGIP1 CARD16 NEO1 STOM ERRFI1 LNP1 BTG1 CPNE5 ANKK1 SPIN1 NID1 CETP TRIM2 NRIP1 CTSB BLVRA CSF1 SOCS2 IFI35 SAMSN1 SPRY1 RASSF4 SUGCT LRRC3 MLST8 DGKD PLCL1 AKR1E2 IGFBP4 TBKBP1 C1QL3 STK32C ADGRG5 AVIL CYP7B1 EDAR VWA5B1 OSBPL10 ABHD6 HAGHL GBGT1 RGS9BP EDARADD MAPK11 TIMD4 FES C1orf162 PATJ HCAR1 TIMP4 TNFSF13B MEX3B MTRES1 PLN SLAMF7 SSTR3 RASGRP3 ESR2 LMNB1 TRPM2 FZD2 RNF11 SHROOM3 SATB2 CXCL8 CPOX ALDH5A1 LY6E PCCB SH3RF2 PI16 TEKT1 SNX10 JMJD1C OTUB2 TCF7 OTUD7A NR5A2 BTK KCTD15 C10orf67 PRKCA IFI6 RGS1 MRPS26 N4BP3 CASP1 VSTM2L ZNF365 ST8SIA6 S100P ATP6V0A1 BMP6 SLC27A2 LSR KCNK5 TNFRSF10A ST3GAL5 SLC8A3 GGACT MDFIC ITGAM SETBP1 ZNFX1 SYP CCDC86 TBXA2R CCL4 FILIP1L BCL6 PCDH8 TRANK1 ZNF282 LIF DDC TNFRSF10C HSF4 GRK3 PKP2 PGGHG DNAH1 LIPG ARMCX1 SYNM CLEC2B CPEB3 VSIG1 RAB27B SLC12A8 MMP13 TKFC FAM131B RAB6B GRK5 NTRK1 PIWIL2 GREM2 TP73 SUOX GDPD5 SMTNL1 PHYH JPH2 TRADD DMGDH EPB41L4B SOD2 LAMP3 CCL22 PRR7 CPT1A BCL3 FCRLB GDPD3 CYP2J2 PLCH1 POFUT3 B3GNT2 CPNE2 HSF5 CTIF CDH20 IL5RA FLT1 C12orf75 PTPRU DYNC2LI1 HS3ST3A1 LANCL3 PHACTR2 TUBB4A RNF125 PEG10 ITM2B STING1 UPK1B OAS3 SATB1 BEND3 QRSL1 VXN ARG2 ITGA2 MRPS27 CPA4 CCDC184 DNAJC6 B4GALNT4 MTMR11 SERPINB6 NUDT11 HRH1 FAM110B CXCL16 FAM167A KL SCML4 LPAR2 CARD9 NETO2 EPDR1 JAK2 FLT4 JPH1 BHLHE40 GPR35 HSPA2 RAB15 ZNRF1 SLC8A2 SLFN5 OAS2 FCGR1A HES1 HEG1 PDCD1LG2 SHISA2 SLFN12 KCNJ10 COLQ PTPRO SORBS3 MMP15 PLAAT4 MYO5B CLEC1B NIPA1 CYSLTR1 TLCD4 CYP2C18 USP15 RGL4 PBXIP1 NT5C3A CPXM1 CTHRC1 PRELID3A AEBP1 NEDD9 SLC25A13 DLC1 FAM110C TMEM38A ZNF467 GJB2 SLC17A1 RBM47 RTP4 PDE4B EOLA1 PNOC HDAC9 HIF1A KSR1 LPCAT2 KCNN1 MISP3 ASCL1 PLSCR4 RFX8 XDH TMOD1 RBM43 PCSK5 PHYHIP PARP12 STARD13 RAB30 NTN1 ARAP2 HDC ASAP2 GLRX3 FFAR1 KIAA0040 LAP3 NAPSA TRIM14 FGF19 E2F2 SFRP1 IRGM COL1A2 CA7 PRSS23 XRN1 LRP5 ZMYM1 ENTPD1 NR3C2 BCL2L10 PHEX ANKEF1 COQ3 CNTNAP1 RCC1 AKAP5 WSCD1 HPGD SMIM10L2A SYN2 PROM1 CCL4L2 MGAT5 KIAA0319 HOXB3 FHAD1 NCOA7 UBQLN2 IL26 GPA33 TEX11 OXER1 TNFRSF19 ITGA2B EMP1 CNNM1 USP18 IRAK2 ART3 ARRB1 OR56B1 AOAH SLC37A3 GDE1 BMAL1 LOXL2 PSPH MAPT RYBP MGST3 NT5E KLHL34 ITGA4 ENPP2 FSBP MET FGF2 SLAMF6 CHRNA6 AHNAK DEPDC4 GSTO2 SYNPO2 NOG TTYH2 IRF9 LRP2 F12 FAR2 PROS1 CFAP58 PVR PCP4L1 TESC GPER1 CD22 RORC ZNF483 SLC25A28 SLC12A6 SGSH POU4F1 FRRS1 KIF7 IKZF2 TP53I3 DBN1 ITPRIPL2 LMNA PSTPIP2 GADD45B RASGRP4 C21orf91 FAM120A ANAPC15 GRN SLC31A2 BSN SLCO2B1 CD101 SLC39A8 CPNE8 PDE9A SLC44A1 ATP8B4 SLC38A4 MGAT4A CD244 SNCA PRDM8 PDGFRB IL4R UFD1 LONRF2 ITM2C TULP4 SEC31B SLC45A3 IL33R OASL TMEM273 CA13 FBXO39 EXOG OLFM2 CGAS ETV3 TUBA3C DIXDC1 CMTR1 SEMA6A PDGFRA IPO5 SAMD9 CHST2 GPR155 IFI44L IL6ST COL26A1 PECAM1 SEC61A2 LRRC36 CEACAM21 EPHA1 AREG TERT NR4A2 IL1R2 IGSF11 ANKS1B PLA2G4A IL17RE CARD14 CHD7 TPST2 TRAFD1 MTHFD1 UQCRC1 ERVH48-1 NLRP6 S100A9 WDR31 MDGA1 FAM184A ZC3HAV1L ARHGAP26 EPHB1 AXIN2 SEMA5A BARX2 OSBPL6 LRG1 ABHD1 ISG15 FBLN5 TWIST1 SPSB4 KIRREL2 AGAP2 JAG1 MYH6 EPSTI1 ACY1 ROR1 GCOM1 ABCD2 WNT6 GIMAP6 CDCP1 HOPX ISL2 IFIH1 BCL2L11 GJA4 CYSLTR2 STARD9 IL3RA AMN1 NCF4 GLIPR1 NGEF MALT1 PJVK PRG4 OXCT2 ABCD3 ANTXR2 XAF1 OSMR TNFSF14 XKR3 CXCL9 TRAT1 CTNS GCK CLEC12A TTC28 SLC26A11 LZTS1 ENDOD1 CAPN11 SLC39A14 CEP55 P2RY14 CHDH DOCK6 GIMAP5 MAP3K14 AKAP6 BST1 DENND2B LAMA2 CAMK1 UBXN10 PRMT2IP UBE2L6 EGR3 MEOX1 FOXB1 CDKN1A RABL2A SLC43A1 IFIT1 PRF1 EIF3L MLF1 HIC1 CLDN1 EEIG2 ARL4C MB PRRG4 ELMO2 CACNB4 LEF1 GATA3 STEAP1 ETFB SH3BP4 PTPRR MAN1C1 RDX WDR41 PIP5K1B WDR64 CD38 TMEM213 MYO1E NDRG1 VCAN CAMSAP2 ENPP3 PDGFRL CSF1R FAM107B FMOD SEC14L5 PARD3B MYBPC2 RAB11FIP5 ZNF532 OAS1 GJC3 EVI5 AFDN YWHAQ HAPLN3 SYT15 CACNA1A PELI2 IGF2BP3 IL17RB NRIP3 SARDH ADAM9 NIPAL1 GLP1R SP110 DPYSL4 ADGRV1 SMIM3 MICAL2 KCNQ4 AVEN ADGRE2 RAP1GAP2 TMEM140 KCNC4 CD200 PITX3 PHLPP1 NXNL2 SPAG6 COL19A1 LMO7 PLEKHG7 AIM2 ASIC1 NPM3 SPATS2L FAAH2 IRS2 ENPP5 PLXNA2 COL6A1 SYNE4 IRF7 SHFL ELAPOR2 MCHR1 RHPN1 ITIH3 TMEM164 IGFBP2 ANKRD22 LPL PALM2AKAP2 MAOA OGDHL CDH1 CDC14B BCL2L14 ADAMTS7 SYNE3 THBS4 CXCR3 AHRR GBP4 MKS1 TLE2 IFNG VSIG10 ADGRB2 ZBED3 IGF2BP2 DPF3 ANK1 MGAT5B GNG4 SRGAP3 CCDC78 ZNF75D CLCN4 CCL3L3 CAMSAP3 REM2 MAPK1 TUBB2A ANXA2 TANC1 LIMA1 IRS1 DAPK1 SCARF1 PON2 SLC6A8 NRN1 ABCB7 DRICH1 TNFAIP2 GNPDA1 UBE2QL1 SYNE2 IL22 HAVCR1 FOXA1 LYST APBA1 APOL6 CD69 GCNT4 ERBB3 MATR3 NCOA3 WWTR1 SDK2 RCBTB2 CBS MT2A CUBN NEK6 ENPP1 CLVS1 BATF3 PDLIM3 PLCD1 TSPAN18 XYLT1 PPP1R26 GAB2 ADGRG1 IFIT2 DLEC1 IL31RA MAST4 MAP2K6 RUNX2 RGCC FXYD7 CHAT FAM124B PRR36 PMCH RIPK3 ESPN LAG3 TP63 TNNT1 IL12RB2 APOL3 IGF2 TBX21 SLC35E4 MEGF6 P2RX5 THRA C2orf66 PCBP3 CABP1 PLEK2 ZMIZ2 PRSS57 AXL ANTKMT LRRC8B LYSMD2 IL21 NUDT10 SEPHS1 DGKA SORBS1 GOLGA7B PRKN TMEM98 NSUN7 DMBX1 FLRT1 MATK STK3 TNFRSF21 CCNB3 CD86 RAB37 TBX19 IL18RAP SPOCK2 KRT72 SLC2A11 P2RY1 CDHR3 HEYL SYTL3 LBHD1 COXFA4L3 KALRN TIMP1 ZBTB7C IKBKE

Column: 41467_2020_15543_MOESM6_ESM.xlsx-Data_S2_TM_Th2_5d-Supplementary_Data_2_Differential_RNA_expression
Caption: To understand TN and TM responses to T cell activation (TCR/CD**2**)  Supplementary Data 2
Genes (103): HHLA2 FILIP1L ENPP1 THY1 CYP2C18 HOMER2 RRS1 RAB6B IL17A PDE1B VWCE CDC45 NETO2 TRPS1 GLIS3 GPC1 SEMA5A G0S2 GLUL IL22 MYPN THSD1 DMD PIWIL2 CYSLTR2 GNRH2 CYP19A1 SSBP3 IL17F RNF11 AQP9 LIMA1 REEP2 PTPRK MGST3 EEIG2 AGAP9 USP2 MAOB MYO3B PLCL1 TMEM98 RNF125 SDK2 DYNC2LI1 PDE4B GRAMD1B ABHD6 EDAR NCR3LG1 SLC37A3 PLEKHH2 RNF138 EPHB4 SPINT2 SMIM35 XDH BATF3 ATP6V0A2 NINJ2 MB21D2 RAB30 MRPS26 ZBTB38 RAB19 PTPN20 HECW2 CCL17 SLC7A8 CD200 ADGRA3 CFI CFAP57 BHLHE40 TFPI2 IL31 BCAS3 PTGIS CLDN1 RGL4 SLC39A14 SMAD3 PDCD1LG2 LFNG TGFBR3 PPP1R14A HRH1 OGDHL RASL11A TBX2 KSR2 IGFBP3 CALD1 IGSF3 MET GNA15 IKZF2 ETNK1 GATA3 ANXA8 IFNGR2 TNFSF10 ZNF713

Column: 41467_2020_15543_MOESM6_ESM.xlsx-Data_S2_TN_Th17_16h-Supplementary_Data_2_Differential_RNA_expression
Caption: To understand TN and TM responses to T cell activation (TCR/CD**2**)  Supplementary Data 2
Genes (202): PLIN2 CD274 MMP10 PIK3CG NHS EPHB6 TMC6 RCSD1 GBP6 ALCAM INSM1 PIM1 DOK2 SIRPB1 XIRP1 IFITM1 CEP128 LAMB3 LAX1 BCAR3 SLC35D1 ST8SIA1 ETV7 FZD1 SOX8 SOX4 CDCP1 TMEM229B STIM1 PPP4R4 JPH4 AFF3 IKBKE MS4A2 KCNB1 ISG15 NOD2 ELL2 FEZ1 MAML3 HCAR1 IGSF3 CSGALNACT1 NR4A1 PTGER2 FLT1 SQOR SOCS2 FGF9 C5AR1 DHRS3 SLAMF6 IFI35 ABTB3 RIPK2 STAMBPL1 ZC3H12A COL6A3 RYR1 IL1R2 TESPA1 FADS2 QPCT ITGAL TNFRSF8 PRDM8 SIRPG PFKFB3 PLAT HRH2 CD34 GPR132 BST2 NFKBIZ CD52 CASK CD79B FAM171A2 GBP5 EGLN3 HIC1 LGALS3 TMC8 MMP2 GATA3 SERPINB2 PTGS2 CEACAM21 CEP55 ITGA1 CCL2 RNF217 OTUD1 OAS2 HSH2D KIF1A PLEK KRTCAP3 ITGB7 PHEX POU2AF1 ITGA2 LYPD3 IL9 MOB3B CD74 ID3 COL6A2 GCNT4 COL6A1 G0S2 CSF2RB IL21 COTL1 NCF2 FNBP1L STAB1 TMPRSS3 IL23R TTC38 ST3GAL1 LMO2 CXCL13 IGFBP4 DUOX1 SLC22A1 GRAMD1B CTNNA1 TIMP3 KLRG1 VASH1 TNFSF11 IL1R1 CD84 ESR2 C10orf67 ADAP1 KIAA1671 CDKN1A EPHX2 IL6 CREB5 IL16 LRRN3 TIPE2 NECTIN3 CASP1 HMSD DSE IL2 RORA COL18A1 RUBCNL VCAN PACSIN3 NEXN ELOVL6 CDK6 ITM2C CD27 EVL NR4A2 MTMR11 PLEKHG1 KCNA3 COXFA4L3 GBP1 PARP10 ABTB2 PRRG4 TNFSF10 SLC35F3 TRIM38 UCHL1 UBASH3A KATNAL1 SNX33 STRIP2 ARHGEF3 CHST2 NIPAL4 PDE4B SH3BGRL3 WNT10A NOX1 SNX20 PLCXD2 RARG PARVG FLVCR2 BASP1 DACT3 HEXIM2 GBP3 CD38 TRAF3IP3 GPR183 CYSLTR1 ANPEP GCSAML LGALS3BP C16orf54

Column: 41467_2020_15543_MOESM6_ESM.xlsx-Data_S2_TM_Th17_16h-Supplementary_Data_2_Differential_RNA_expression
Caption: To understand TN and TM responses to T cell activation (TCR/CD**2**)  Supplementary Data 2
Genes (59): HAMP FNDC9 HAS2 EFR3B POU2AF1 TNFRSF8 TPSD1 LIF IL17F ACHE ANKRD22 FCRL4 DHRS2 C3 BMP6 HTRA3 CAVIN2 FCER2 MCEMP1 VASH1 RHOU F3 GRAMD1B IL6 SLC35F3 DUOX2 JAG1 PLEK STRIP2 LYZ TPSB2 MMP2 FLT1 KCNQ4 EGLN3 HPD GBP6 PLAT TPSAB1 UNC5B MRC1 OTUD1 CYP1A1 CKB RETN EPHA4 SERPINB7 EPDR1 ACE GPR132 NYNRIN ITGB7 PMEPA1 CCL19 FBLN2 OLR1 SLPI FNBP1L IL9
